Paper: PMC11142199
Gene lists read by software from the paper's tables and supplementary files (Rummagene). Names were converted to human gene symbols, whatever the organism studied; row order is not kept.

Column: NIHPP2024.05.22.595175v1-supplement-1.pdf-2-HERC2
Genes (5): CHRNA7, OTUD7A, TJP1, APBA2, KLF13
